Source: Rummagene, which extracts columns of genes from supplementary tables. Genes are given as human symbols even where the study used another organism, and not in the table's order.

Genes (9): ABCB11, COL1A1, CYP27A1, CYP7A1, CYP8B1, SLC10A1, SMAD2, SMAD3, TIMP1
Column: fphar-16-1581138.nxml-TABLE_1-Gene_Mouse

Paper: PMC12122303
